Paper: PMC8847365
Gene lists read by software from the paper's tables and supplementary files (Rummagene). Names were converted to human gene symbols, whatever the organism studied; row order is not kept.

Column: 41598_2022_6528_MOESM8_ESM.xlsx-lincRNA-Unnamed_10
Caption: Supplementary Information 8
Genes (37): HIVEP2 GOSR1 CLIP2 RASEF RRAD CIAO2B TPD52L1 RAB30 SLC36A4 LGMN GIN1 HTR2A SLC35F1 HEY2 EPB41L2 KIAA0408 TBC1D32 NT5DC1 SECISBP2 CELF4 KCNRG PTCH1 TLE3 SLC12A4 MAN2A1 MYT1L TENT4B OSTF1 FRK NUDT12 CTSC CENPW ZDHHC14 CDH8 THEMIS GPATCH1 TMEM200A

Column: 41598_2022_6528_MOESM8_ESM.xlsx-lincRNA-Unnamed_11
Caption: Supplementary Information 8
Genes (33): MAN1A1 KIAA1328 EBP RRAD NKD1 SAMD3 ADGRG6 RNF217 FRMD3 PDP2 FAT3 TMEM200A HS3ST5 HEATR3 GOLGA5 HDDC2 ECHDC1 DLEU7 C6orf58 RAB38 ADAMTS18 FRK SLC6A2 RFC2 EIPR1 SUCLA2 SEMA4D PAM SNX9 FER ABR RFX6 TRMT11

Column: 41598_2022_6528_MOESM8_ESM.xlsx-ilncRNA-Unnamed_10
Caption: Supplementary Information 8
Genes (10): TTLL13 WDR81 WT1 GPATCH1 SYTL3 MYLK3 DCP2 ZNF423 TBC1D32 TSPOAP1

Column: 41598_2022_6528_MOESM7_ESM.xlsx-ilncRNA-_based_network-Unnamed_18
Caption: Supplementary Information 7
Genes (8): HRH1 AVPR1A ADRA2A CASR GRM3 HTR1F DRD4 GNRH1

Column: 41598_2022_6528_MOESM4_ESM.xlsx-DEGs-Unnamed_2
Caption: Supplementary Information 4
Genes (34): NQO2 GUCY1A2 EPB41L2 PGM5 HELLS MRPS6 ECHDC3 RTF1 TAFA5 LRRC8D COL22A1 ARHGAP28 SP4 SEC22C DLK1 TULP4 SH3BGR LMAN1 EBP ZFHX3 SLC9A7 DSG2 KIAA0408 CBLN2 AGPAT3 SLC40A1 SLC26A2 MTHFR LANCL3 TRAF1 ANO6 RNF38 VSTM4 PRLR

Column: 41598_2022_6528_MOESM4_ESM.xlsx-DEGs-Unnamed_3
Caption: Supplementary Information 4
Genes (31): TMEM181 CHST7 TMEM200A KCNE2 TRIM14 ARID2 PRRG1 CDCA7L YAP1 AGTRAP ARF5 SPEF2 TMEM200C APELA C5 LRRC8C RECK CTDSPL TSC22D1 VPS13C ACAA2 PPP2R5C B3GALT5 KCNK9 XYLB BHLHE41 PROSER2 ECHDC1 NKTR C10orf71 AASDHPPT

Column: 41598_2022_6528_MOESM6_ESM.xlsx-Cluster_1_lincRNA-Unnamed_1
Caption: Supplementary Information 6
Genes (113): DCX POPDC1 FSIP1 NKX2-1 CNGA3 MDGA2 CCDC198 CALR3 SLC35E4 OLIG3 CFAP52 PCBP3 PNLDC1 XAF1 SHISAL1 NRN1 RGS22 DMRT3 RHBDL3 PPP1R36 SLC6A7 JPH3 CPNE5 STK32C GPR85 TMEM121 NEFM HSF4 HTR6 DNAI3 FGF13 FGF18 BAALC CDR2L PIANP SIX2 FAM81B RNF157 CLDN25 HTR4 LMX1A ADPRHL1 MANEAL CA12 TMEM132E GFAP NRXN3 MSTN SPTSSB STC1 CNR2 DHH SLC5A5 NPPB SPOCK3 EMX2 RBP3 TMOD2 CFAP161 TBX22 LRRC2 SLC34A1 NTN1 DLX2 CEP15 ISX ADORA1 LIF SSC4D PLCXD3 NPW CFAP144 SYT12 RD3L TMEM71 HOXC8 CHST8 DLX5 MYO3B MFAP5 GABRA4 SYNPO2L FAM237A FAM167A RTN4RL1 DNER KCNC2 CHRNA9 LRRC74B SEZ6 TTLL10 NDP RGS17 SFN CNTN2 RHBDL1 CACNG5 TRABD2B SIX3 SNCB TMEM174 NINJ2 RALY SLC39A12 PAX1 TCERG1L GRIN1 GABRR1 CRYGS CABP7 COL20A1 PPP1R42 SPAG16

Column: 41598_2022_6528_MOESM6_ESM.xlsx-Cluster_2_lincRNA-Unnamed_1
Caption: Supplementary Information 6
Genes (103): TNFAIP6 CASR EDIL3 TRPM6 LEFTY2 CFAP99 ASB14 IL5RA PRLH SYTL5 MOS CALB1 TRIL EDN3 KBTBD11 KCNA4 TMEM132D EPDR1 APOD RGS13 CLDN34 RPH3A SPACA1 DRD4 CAMKV CTHRC1 DTX1 GPHB5 CCDC83 CYP24A1 NALF2 HFM1 RIBC2 VAT1L SCRT2 SOX14 ATOH7 TRIM67 GYG2 KLHL33 HCN4 CHODL CACNA2D3 SUSD2 SNCG SAXO5 TPPP3 MINAR1 CNMD LRRC4C HTR1F GAS2L2 PAK5 HRH1 GREM2 ZIC1 CDH22 TMPRSS3 ST6GALNAC3 OCA2 KCNH6 MYOD1 PLPP4 RALYL ART4 SNTG2 SPACA9 CTRL HRH3 KLHL23 BHLHE23 STEAP2 ENDOU MDFI CAPN14 CRHBP TBX1 PPP1R27 NMUR1 PRDM14 DNAH8 GLDN LRRIQ4 LRTM2 COL11A1 SCGN PARM1 TGM6 PLLP SH3BGR ODAD2 CPNE4 SOX2 BRINP3 AVPR1A DRC11 GPRC6A ZBTB7C GDPD2 CFAP221 ZIC3 LYPD6B RSPO2

Column: 41598_2022_6528_MOESM6_ESM.xlsx-Cluster_2_lincRNA-Unnamed_22
Caption: Supplementary Information 6
Genes (20): EDN3 MOS HRH1 LRRC4C HTR1F DNAH8 DTX1 CACNA2D3 CYP24A1 LEFTY2 CTRL RSPO2 DRD4 ST6GALNAC3 SOX2 AVPR1A CALB1 PLPP4 KCNA4 IL5RA

Column: 41598_2022_6528_MOESM6_ESM.xlsx-Cluster_3_lincRNA-Unnamed_1
Caption: Supplementary Information 6
Genes (75): GBX2 CCDC39 RGS7 DPEP1 CRB1 TPBG HEPACAM TPBGL CELF4 MC2R BICDL1 NGFR SLC45A2 KRT12 DYDC1 ANKRD29 AMPD1 CLDN18 UNC93A GPR88 LHX1 NIPAL2 ADARB2 UTS2B GSC KCNE4 SLN MYO3A SAXO1 GJA9 GDF6 MYO15A KIAA1549L MUC6 HES5 AMER3 FAM169A PGCKA1 EMX1 RBM20 C20orf96 MCHR1 TXLNB FHDC1 VWC2L ADRA2A CLUL1 EEF1A2 CPLX1 SOX10 SLC5A8 GRIA2 NEGR1 CDH15 CXCL8 KBTBD13 NOL4 UNC119 SDC3 LHX9 LRIT3 OTOL1 KCNT1 FBXO47 SAXO2 OLFM4 LRRC71 PTHLH SERTAD4 NEUROG1 SLITRK4 LMOD3 HOXC9 BPIFB6 SNAP25

Column: 41598_2022_6528_MOESM6_ESM.xlsx-Cluster_3_lincRNA-Unnamed_21
Caption: Supplementary Information 6
Genes (9): GRIA2 CLDN18 GDF6 HES5 NGFR PTHLH SNAP25 EEF1A2 MC2R

Column: 41598_2022_6528_MOESM6_ESM.xlsx-Cluster_3_lincRNA-Unnamed_30
Caption: Supplementary Information 6
Genes (10): NEUROG1 NGFR AMPD1 HES5 ADRA2A CLDN18 KRT12 MC2R EEF1A2 GRIA2

Column: 41598_2022_6528_MOESM6_ESM.xlsx-Cluster_4_lincRNA-Unnamed_1; 41598_2022_6528_MOESM6_ESM.xlsx-Cluster_1_ilncRNA-Unnamed_1; 41598_2022_6528_MOESM6_ESM.xlsx-Cluster_2_ilncRNA-Unnamed_1
Caption: Supplementary Information 6
Genes (76): KCND3 HOXC13 LSAMP LRGUK AQP10 SLC22A7 KCNS2 FOXE3 SYT17 WDR64 KCTD19 GASK1A PRKG2 PRDM6 ZIC5 QRFPR NKX1-1 IRX6 SP8 ACOT12 AANAT EN1 SLC7A11 GALNT15 PPP1R14C BMP15 GJA10 SLC16A14 SYT4 KCNK2 CHRNA4 TRIM29 RHO LMO3 KCNQ4 SATB2 KLHL1 RGR TMEM117 GPM6A RAB36 EYA4 TMEM200C MIOX RSPO4 KCNS1 TBX18 MEIG1 FEV MYOM2 SYT6 SLC26A6 SLC6A1 SLC12A3 CERKL TMEM74 TMEM81 GLIS3 SLC12A1 CPA6 NEU4 RAD21L1 ELOVL4 GRM3 GNAT2 PTPRO WFIKKN2 MEGF11 CRTAC1 TMEM215 EYA2 RAB38 PCARE POU3F3 PMEL SLC35F1

Column: 41598_2022_6528_MOESM6_ESM.xlsx-Cluster_4_lincRNA-Unnamed_21; 41598_2022_6528_MOESM6_ESM.xlsx-Cluster_1_ilncRNA-Unnamed_19; 41598_2022_6528_MOESM6_ESM.xlsx-Cluster_2_ilncRNA-Unnamed_21
Caption: Supplementary Information 6
Genes (19): ELOVL4 PRDM6 MIOX GALNT15 SLC7A11 SLC22A7 NEU4 GRM3 PRKG2 KCNK2 FGF16 SLC26A6 CHRNA4 RSPO4 ACOT12 AANAT BMP15 FEV SLC6A1

Column: 41598_2022_Article_6528.nxml--ID
Caption: performed with feed efficiency associated QTLs. The current version of the chicken QTLdb includes 11,**3**  The list of identified novel lincRNAs in more than one QTL related to feed efficiency–DLEU7FAT3RAB38HEATR3ABR
Genes (8): TRAF1 PRLR TAFA5 RTF1 COL22A1 LRRC8D SLC26A2 RNF38

Column: 41598_2022_Article_6528.nxml--Closest_left_mRNA
Genes (6): RAB30 GOSR1 SLC36A4 CTSC KCNRG TENT4B

Column: 41598_2022_Article_6528.nxml--Closest_right_mRNA
Genes (5): DLEU7 RAB38 ABR FAT3 HEATR3
